Gene lists read by software from the paper's tables and supplementary files (Rummagene). Names were converted to human gene symbols, whatever the organism studied; row order is not kept.

Genes (76): AHCY ALDH1A2 ALDH1L1 APEX1 BHMT BHMT2 BRCA1 CAT CBS CHKA CITED2 COQ3 CRABP1 CTH CUBN CYP26A1 CYP26B1 DHFR ERCC2 FOLR1 FOLR2 FOLR3 FPGS FTCD GAMT GAPDH GART GGH HK1 HK2 ICMT INS INSR LEP LEPR MAT1A MAT2A MGMT MMUT MTHFD1 MTHFD2 MTHFR MTHFS MTR MTRR NAT1 NAT2 NCAM1 NNMT NOS1 NOS2 NOS3 PAX3 PCMT1 PDGFRA PEMT PRMT1 PRMT2 RNMT SARDH SLC2A1 SLC2A4 SOD2 TBXT TP53 TRDMT1 TXN2 TYMS UCP2 VANGL1 VANGL2 XRCC1 XRCC3 ZIC1 ZIC2 ZIC3
Column: ddp347.nxml--Human_gene

Paper: PMC2758708
